Paper: PMC8260637
Gene lists read by software from the paper's tables and supplementary files (Rummagene). Names were converted to human gene symbols, whatever the organism studied; row order is not kept.

Column: 41392_2021_662_MOESM1_ESM.docx-0-Table_S1_List_of_target_region_genes
Caption: samples or including progressive disease (PD) samples) were collected from 30 patients (Supplementary Fig. **S1**)  Supplementary Materials
Genes (202): ADAM23, CDH24, ASH2L, BCL2L11, CHD6, CACNA1A, AP3B1, ACTL6B, ATP8B2, BTK, BBS9, CDKN1B, CDK19, BRD2, AGMAT, ADAMTS16, CDK14, ARHGEF7, BAX, COL6A5, CDK6, CDK4, BCR, CCT6B, ABCF2, SPOUT1, AQP12A, CDK8, AMOT, EMSY, COL14A1, BLOC1S1, ADD2, ABCB7, KASH5, ARAF, CNOT4, CCT3, CDK12, C19orf38, ANO2, COASY, ATAD2B, ACP3, CAPRIN1, CHI3L1, CHD3, CDKN2B, AK5, ARHGEF1, ANK2, BMPR1B, CD274, CLINT1, ALK, CGN, AURKB, COL19A1, ATXN2, CASQ2, ASTN1, CASP8, CDK11A, CDH26, BCAS2, ANKRD36B, AHCTF1, ATR, ARFGAP1, CD1E, AKT1, CRTAP, ALG5, ANKRD27, CARS2, ALX4, CHD4, CACNA1E, CDK18, BRCA1, GOLM2, ARPC4-TTLL3, ATXN7L2, ABCA8, AKT2, BCAS1, AKR1B10, CADM2, ATP10B, CARS1, CNTN5, APMAP, BCL2, CDKN1A, CDH18, CCDC17, ATG9B, NOL4L, ALDH1A3, BMAL1, CCDC159, CBX4, COL1A1, ABL1, CISD3, AXL, CNOT3, BAP1, C1orf35, BRWD3, CDH1, CNTN4, ABL2, CACNA1D, ACSM5, BRF1, LSMEM1, ATM, APLP2, AP1B1, APPL2, CDS1, ACSS3, ATP6V0A2, ANKRD13D, COL16A1, FIRRM, ADAMTS5, ACE, CNTN1, ADAMTS19, CHEK2, TIGAR, BSG, ACSL1, ABCA10, BRCA2, CNGB3, AR, COL25A1, AKT3, ADAM33, ARHGAP40, CCND1, ASXL2, AURKA, ARHGAP35, COL4A5, CLEC16A, CCND3, ACOT11, APC, CELA2B, C9orf43, C1QA, CNTNAP5, BRAF, AGTPBP1, CEACAM20, ARFRP1, CNTNAP3B, C1S, CECR2, CD9, APAF1, ANKRD28, CCND2, ABCC8, BRD3, CDK13, CBL, CBFB, BTNL3, ADAMTSL1, BRSK2, ANKRD30B, ATP2C1, CD99, ADAMTS12, ATP12A, CATIP, CHEK1, ATP10D, CATSPER2, CD300LF, ACER2, CPA1, CD5L, BRD4, CCNE1, BTRC, ALDH2, CDKN2A, ADAMTS20, CLCN7, CASP8AP2, CNKSR2, AKR1C1, CAMKK1, CSN3, ANKRD30A, AP1G2

Column: 41392_2021_662_MOESM1_ESM.docx-0-Table_S1_List_of_target_region_genes_1
Caption: samples or including progressive disease (PD) samples) were collected from 30 patients (Supplementary Fig. **S1**)  Supplementary Materials
Genes (202): FOXL2, GUCY1A1, CRYBG3, EIF3E, HNF4A, DEPDC4, CSPP1, DHX9, CYTH4, FLT4, HID1, FNIP2, FMN2, LARGE2, HECW2, FNDC4, EPHA3, HGF, EIF3I, ECHDC1, DOCK11, CTNNA2, GRIA3, FGFR4, HMCN1, GAD2, EIF4H, ERBB4, GALNT13, ELAVL3, DPP10, DGKK, EGFR, ERBB2, GNPTAB, DUOX1, FGFR2, DMXL1, GLYR1, FLCN, FGFR1, EPHA2, FATE1, EIF1AX, HRAS, CPSF3, BRINP3, FMNL3, EEF1A1, GNAS, GIGYF1, FAT1, COL6A6, EIF2B5, DHDDS, DCST1, GMDS, FUNDC1, FAM135B, DMXL2, CYP2A13, GIPR, GNA11, DDX24, ETNK2, DMD, HECTD4, GFRAL, HPS4, CYRIB, FAN1, HSPA12B, ELL3, FUBP1, DDR1, AGO2, FGFR3, EDN1, FSD2, EZH2, GPS2, ERBB3, FAM114A2, CTSF, FLT3LG, CTNNB1, DRGX, FRMD4A, CSNK1E, DCLK2, GNAQ, EXOC5, FLT3, EXOC7, HPS3, MICU3, DNAH5, ARHGAP45, F8, EXOC6, EPHA5, DZANK1, EPS8L3, DNAJC9, F9, CYRIA, HAP1, ERCC1, ERG, GAB3, H3C2, ETV6, EPHB1, DNAH9, GUCY2C, ADGRD1, DYSF, EFNA5, GATA3, HLA-DRB1, FCGR2A, HDAC4, EFCAB5, HDAC6, FRMPD2, ADGRG5, FOLH1, DDX3X, FLOT2, FAM131B, MROH2B, EIF4ENIF1, EPB41L4B, ADGRA3, FBN2, FLNC, HAUS6, GALNT14, FAH, HLA-DRB5, GPATCH2, DDB1, ENPP2, GINS4, ESD, FANCC, GABRD, FOXA1, GKN2, DNAJC11, FSHR, EFCAB7, DKC1, CYP3A4, GAB2, CTCF, DPP4, GLB1L3, FAM3A, FRG1, GPAT2, FAM13C, FAM177B, FASTK, HCN1, ESR1, HAAO, ADGRD2, EFCAB6, EXTL3, GOLGA4, DNMT3A, DDR2, GRIK2, CTIF, ENTPD6, HOMER2, EPB41L2, DNTTIP1, FRMPD4, HDAC1, DOCK3, EXOC4, COL26A1, FRG2B, DNAH10, HAUS5, HECW1, FDCSP, EYA4, FAM86B1, FCGR3A, FCGR2B, DLST, COL4A6, CYP4A11, FBXW7, FOXJ2, FLT1, DOT1L, DHCR24, DIAPH1

Column: 41392_2021_662_MOESM1_ESM.docx-0-Table_S1_List_of_target_region_genes_2
Caption: samples or including progressive disease (PD) samples) were collected from 30 patients (Supplementary Fig. **S1**)  Supplementary Materials
Genes (203): KRT9, LCT, ITPR1, MAP2K1, MEFV, INPP4B, KIF5B, KDM6A, NCKAP1, JAK2, KLHL14, LRP2, MITF, MIER2, KLHL1, KIAA1191, NBPF10, NOTCH4, MED23, METTL14, MAP2K2, MSH2, LUZP4, NOS2, NACAD, MORC1, L3MBTL1, MSH3, MYCBP2, INPP5J, MYL6, LILRB3, KIR2DL3, NTRK1, IGSF9, NAV3, IL7R, MAPK3, MID1, KCNAB2, KIF1B, LPCAT4, MAN2A1, RUBCN, KIAA0319, NFE2L2, MCOLN2, MRPL1, INHBA, NOP2, NRAS, JAK3, NTRK3, LRSAM1, IDH2, NARF, NOTCH1, MTM1, MYH15, ITPKB, MTTP, MLPH, LRRD1, MYH2, LILRB4, NCOR1, IFT172, MAGI1, CSF1R, IGF1R, LRP4, CRACDL, NOTCH2, MICALL1, MYH8, IL27RA, LRRC7, LETM1, KRAS, MED12, MAP3K1, KIR3DL3, MUS81, NF2, DRC11, MAP4K1, MGAM, MAP2, NUP205, MUC5B, MDN1, MSI1, LRRFIP2, MYB, IL13RA2, MDGA2, MAST1, NLRP4, LCN10, LRRC2, MAPRE3, KMT2C, LMBR1L, MCL1, NOTCH3, MRPS18B, NELL1, KRTAP5-5, LRBA, MAPKAPK3, LRRC72, LCTL, MYH9, LGALS13, KCNQ2, MYOM1, KDM4A, MYD88, IL1RAPL1, MSH6, LMAN1L, IL11RA, NCOR2, ITGA9, KIF13A, MTA2, MYLK2, LUC7L2, ADGRL3, NTM, MORN1, MAPK1, NMI, NUDCD2, MLH1, ITM2A, MS4A1, ITLN2, NLRC3, KCNH6, KRT2, LRP1B, MRPL24, HSPD1, COL9A1, MCF2L2, IRS2, NRXN1, IDH1, METTL5, MYO3A, KLK1, MYH4, IMPG1, MAEL, CPSF6, CEMIP, CARMIL3, ITFG2, NAT10, NBPF1, MLH3, MBTPS2, IBSP, KIFC1, ITIH1, LTBP1, NCF2, NT5C3B, NEK5, KIT, KEAP1, MPL, KIFAP3, NRXN2, TMEM131L, HYDIN, MDM4, MYBPC2, NOS1, IKBKE, COL5A1, LIPN, MDM2, MAP2K4, NLGN3, NIPBL, KTN1, MET, ITGA8, MYL5, JAK1, MTR, KMT2B, NF1, LARP1, MYC, ELP1, TMEM94, KIF26B, MTOR, MBIP, KDR

Column: 41392_2021_662_MOESM1_ESM.docx-0-Table_S1_List_of_target_region_genes_3
Caption: samples or including progressive disease (PD) samples) were collected from 30 patients (Supplementary Fig. **S1**)  Supplementary Materials
Genes (201): SCN3A, PDCD6, PLAC8, SF3B6, PDK1, PPP1R17, PCNT, PIWIL1, PABPC4, PTPRD, SEMA6A, PKD1L2, SAG, HACD3, RAB1B, RPL36A, RREB1, PTEN, RUNX1, CRKL, PPP4R4, SLC25A30, PTCH2, OR4C6, PLK2, PAGE1, PQBP1, PCK2, POLDIP2, PIK3R2, PPA1, POLR2J, POTEG, REC8, PMS2, SLC25A1, SF3B1, PDE4DIP, PTPN13, PDRG1, RICTOR, SIM1, PRKAG3, PDILT, COP1, PRSS1, SELP, PTBP3, SCN7A, OCA2, SEC24B, RNF43, PKLR, PCNX2, PPEF1, PI4KB, CSMD1, SAFB2, SEH1L, PRKAA1, PSMC6, PYHIN1, RHOA, PSMB5, PRKCD, NUP210, PRKN, OTOA, PPFIBP2, OR6F1, PDGFRA, RCC1, PSIP1, COL5A2, PSMC4, POLR3B, OSBPL10, PARP4, SGCZ, RNF215, PDE2A, POM121L12, RAF1, RAPGEF2, PCLO, PKHD1, PRKDC, PTGS2, SHISA4, OBP2A, PMS1, RBMX, OR5L2, SEC14L4, PLXNA1, PIK3R1, PPIL2, SH3PXD2A, SIDT2, RFX3, PDE1C, SCN9A, RPTOR, PRKACA, SERPINA7, RBM6, OVCH1, PDIA5, SLC17A6, SGIP1, NUTM1, SDK2, PRRX1, RHEB, POLR3GL, QRICH2, PTPRA, P4HB, PALB2, COPA, SAMD8, ROCK1, PLEC, OR4A15, NWD1, PIP5K1C, SGPL1, PACS2, SIM2, PEX6, REG1B, OTOGL, RELN, ROS1, RAC2, PTGES3L-AARSD1, PTPN11, RPUSD4, PAEP, SLC17A8, SCN10A, OBP2B, SETD1B, RPS5, SF1, RET, PSTPIP1, RYR3, SLC26A3, SH2D3A, OR2T4, SIK3, RAB6A, SETD2, SLC13A3, PLOD3, PIK3CA, PCYT1A, SF3B3, PHF20L1, RPS6KA1, SAGE1, PRKX, PSMB1, RRP7A, PDGFRB, SH3BGR, RB1, PLCB4, POLE, PCSK5, POLRMT, RALBP1, PREX2, PTPRM, RERE, PLCZ1, OBI1, SI, RPL22, PIK3CB, PHYH, PHACTR3, PRUNE1, PSG2, PPDPF, SGK1, RARA, PIP4K2C, RPS6KB1, PREB, NXF1, RAB3GAP2, PSG5, PGAP1, PTCH1, RASEF, RUNDC3A, PTCD3, RARB, RYR2

Column: 41392_2021_662_MOESM1_ESM.docx-0-Table_S1_List_of_target_region_genes_4
Caption: samples or including progressive disease (PD) samples) were collected from 30 patients (Supplementary Fig. **S1**)  Supplementary Materials
Genes (201): ZNF350, TUBGCP5, TLE1, SPINT1, SLC38A12, SSBP3, TIMD4, TRMT112, SPART, WDR62, SLC8A1, SUPT5H, TAF6, TMC2, STAT6, TRUB1, ZNF804B, ZAP70, SSH2, TYK2, TIMP3, THEM5, USP34, CFAP44, TNFAIP6, TTN, TBP, TMEM120B, TGM2, TIMM44, STK11IP, SYNJ2, TBX3, TBC1D21, VPS33B, TBC1D1, TBX22, SYNE2, TJP3, U2AF2, XPO4, SLC35B2, TMED8, SYNE1, TMEM145, USP39, TMEM132D, XPO5, VSIG4, VAV1, ZNF143, ULK3, STAT4, CRTAM, TOP1, ZNF705B, SUPT6H, TMPRSS2, SLC35B4, ZFC3H1, ZNF687, SMARCB1, TSPAN12, SPPL3, STAT1, CSMD3, TSKS, TLL1, SMO, TPTE, UNC13D, U2AF1, WDR72, ZFR, ZNF414, UBE4B, TRIM58, VHL, TRIM33, SLC30A5, THSD7B, SPAG16, TPH2, VILL, TSR2, TTF2, TEK, WDR44, TYRP1, SLC38A5, XPO1, TBC1D3, TSC2, WLS, WAS, TNNT1, TCF20, SLC5A1, SPPL2A, TP53, ZNF563, STAT3, SLC2A2, VPS13A, TAF1B, SRRT, UBASH3A, CFAP251, TNN, SMTN, TCP11, TNR, TRPC5, TESC, ZC3H7B, UNC5D, COPG1, TRIML1, TSLIG1, COL5A3, SLCO5A1, TBL1X, SPRED1, TMEM247, ZNF614, XRCC1, TMEM87A, TSGA10, ZNF705G, TGM5, STK11, STX3, ZNF541, TBC1D5, TFDP1, WSCD2, TGDS, SNTG1, WASL, USP48, WWP2, ZDHHC11, TBX15, STAG2, TEX35, SYK, XBP1, SLC6A5, TNFSF4, ST18, UCHL3, TPMT, TMEM80, TCF4, TRIP11, SORCS3, USP45, TRIO, ZNF711, ZSWIM8, VEZF1, SLC4A4, WDTC1, THOC1, ZC3H13, SLC43A1, ZNF512B, TPCN1, TMX3, SLC38A4, SPATA13, USP12, TP53BP1, TNS3, TERT, ST6GALNAC1, SMARCA4, TARBP1, ZMYM4, TMTC4, SLC4A10, SPTA1, VIT, TUBGCP4, UGT8, UNC13A, SULT1A4, VEGFA, SLC45A1, TSC1, THSD7A, THBS2, SRC, SYCP2L, TRIM51, UMOD, UBE2Q1, STK31, TUBA3C, UCK2, ZNF385A
